Source: Rummagene, which extracts columns of genes from supplementary tables. Genes are given as human symbols even where the study used another organism, and not in the table's order.

Genes (12): CCL17, CCL2, CCL4, CXCL8, IL10, IL13, IL15, IL16, IL1B, IL4, IL6, IL7
Column: 12974_2021_2169_MOESM8_ESM.xlsx-Supplemental_Table_7-Unnamed_2; 12974_2021_2169_MOESM7_ESM.xlsx-Supplemental_Table_6-Unnamed_2; 12974_2021_2169_MOESM6_ESM.xlsx-Supplemental_Table_5-Unnamed_1
Caption: with higher IL-1α, IL-13, and MDC levels in the temporal cortex, respectively (Additional file **8**)  Additional file 8: Supplemental Table 7. Association of cognitive decline with cytokine expression in the temporal, parietal and frontal cortices of non-demented elderly individuals

Paper: PMC8254948
